Gene lists read by software from the paper's tables and supplementary files (Rummagene). Names were converted to human gene symbols, whatever the organism studied; row order is not kept.

Genes (225): PIKFYVE, ASXL2, SYNJ1, ELK3, ANKIB1, RAPGEF2, FBXW11, SLF2, PCDH19, HBS1L, DIPK2A, SCAF11, TBC1D19, RUNX1T1, ATP2B1, KLF9, SPTY2D1, PPP3R1, PLAGL1, BACH2, MSL1, ATXN1, MED13, EED, E2F3, LRP1B, AR, ITGA6, TBC1D9, MITF, KRAS, HAS2, ZNF800, SOCS5, CEP170, TSHZ3, RYBP, CUL3, MIB1, HECTD1, FERMT2, NEBL, OTUD4, USP14, INO80D, LMLN, LNPEP, TNPO1, MOSMO, KLHL28, CCND2, MAP3K1, HOXA10, CDS1, GMFB, CDC27, GAS1, G3BP2, BRWD1, MAP3K2, AFF4, COL1A2, ZBTB34, DYRK2, ID1, HCFC2, BHLHE41, JAZF1, CHMP3, MAML1, TOGARAM1, LPGAT1, C5orf24, SP1, CSNK1G1, PALLD, BMPR2, CEP55, PELI1, TANC2, RORA, SAMTOR, ADGRL2, ZNF281, ACSL4, CHD9, RCOR3, ASAP1, NRP2, SIRT1, NEK9, PDE7B, BIRC6, RSBN1, PRR14L, FNDC3B, ELOVL4, ATP7A, FAM135A, OSR1, LCOR, TOX, PHF20, WDR7, MGA, TMEM100, IGF2BP3, ARID4B, DICER1, PIK3C2A, REEP3, PTEN, KMT2C, FOXP2, PCNP, BAG5, LRP12, SREK1, DNAJB4, BCL11A, ZFP91, KIF13A, SERINC3, RLIM, RGL1, ATL2, CELF2, SATB1, PPARGC1B, ACVR1, EPAS1, TAF4, LRCH2, ZNF518A, ESR1, AFF1, PRTG, FNDC3A, PRPF40A, MMGT1, MIER3, DYNC1LI2, SERBP1, CTDSPL, GAREM1, SPAST, ZFHX4, CPEB3, KMT2A, NCOA3, QSER1, ANKRD50, WDFY3, RGMA, BCL11B, ZEB1, DDX3X, SCN3A, LARP4, FBXO28, ZFPM2, TNRC6A, LRIG1, FOXO1, RRAGD, EPC2, SLAIN2, KPNA4, ZIC1, CNOT6, ZEB2, EFNB2, USP8, VPS37A, MAPK4, FAM13C, DENND4C, SLC9A6, PPP6C, CREBRF, TET2, SNRK, ZDHHC17, UHMK1, SRPK2, TCF4, RBMS1, BCL2L11, CPEB2, YTHDF3, SYNCRIP, PPM1B, BAZ2A, R3HDM1, BNC2, FOXN3, RASA1, PSME4, CREB1, ZNF148, CRIM1, BRWD3, RELN, CDK17, MTMR12, TET3, FEM1B, NFIB, AGO1, ARHGAP20, WWP1, FOXJ3, SNX27, FAT3, SCN2A, PRDM4, FRS2, ATAD2B, SEMA6D, MTX3, ZFX, DOCK4, ACBD5, ZNF367, CCDC88A
Column: supp_gr.178194.114_Table_S12.xlsx-HumanCyc-Unnamed_3
Caption: Supplemental Material

Genes (699): ATXN1, ASAP1, CDCA7, ZEB2, RLIM, ERO1A, ZNF292, PPP4R3B, API5, EEIG1, TMEM87A, NBEA, ZNF148, PTPN4, MEOX2, SOCS5, PRICKLE2, MRTFB, CNOT6L, SNX13, UBXN7, GMFB, FOXP1, YWHAQ, CPSF6, AEBP2, TENT2, CAB39, BTAF1, PURB, SRPK1, FRS2, ADGRG6, NECAP1, NEDD4, LAMC1, SEL1L3, DNAJB4, SMARCC1, INSYN2A, BAZ2A, CPEB3, KIF5B, NR4A3, LASP1, PLAU, MAPRE1, SEPTIN7, APC, CERT1, SLC39A6, HIC1, FOXN3, DICER1, YTHDF3, MIB1, MIER3, SP4, PPP1R12A, PHF20L1, AKAP11, SYNCRIP, UBLCP1, SATB1, INTS2, SOX11, SPRY1, RBM12, TUSC2, CELF1, CAP1, EBF1, TAOK1, SNAI2, PPARGC1A, FHIP2A, KCTD3, PAFAH1B1, ITGB3, LRCH1, IKZF4, LARP4, FOXP2, HECW1, BAZ2B, SOBP, CGGBP1, ANKRD50, MAP3K1, MTMR9, SEMA3A, MEX3C, TM9SF3, HOXA9, WAPL, NPAT, FASLG, LPGAT1, PKIA, BTBD7, CNOT6, RAB11FIP2, COG2, LIMS1, SECISBP2L, CDK12, KDM3A, STRIP1, KPNA3, ATXN7, PAN3, DR1, MTF1, MEF2C, CTDSPL2, PAPOLA, QKI, GABPB1, WNK3, PDS5B, S1PR1, C5orf24, GALNT7, SNRK, PTPRD, FAM168A, PTEN, RUNX3, TLCD3A, CREBBP, TRIM33, FAT4, IL6ST, HSPA8, SMNDC1, TRIM37, XPO1, HEY2, NUFIP2, LARP1, BIRC6, PHF3, GOLT1B, COL4A1, ZDHHC23, TCF7L1, HECTD2, INO80, CD69, CDK8, FNDC3B, PDS5A, TOGARAM1, KLF12, TASOR, UBE2G1, MASTL, ZBTB44, SLC9A9, DNAAF9, TMED10, VEGFD, TAB3, PRR15, RNF138, MEX3B, TMEM100, LRIG1, PTPN2, CREM, SOS1, HAPSTR1, CHSY3, EFCAB14, FAT3, WASF1, ADAMTS6, RICTOR, TIMP2, HNRNPH2, PDE12, SYNE1, PPP2R2A, PRDM1, RNF38, ZNF217, ZFPM2, NCKAP1, PPTC7, CAMSAP2, AURKB, ANK2, LATS2, HAS2, NOL4, BOD1L1, NEGR1, TAF5, EPC2, PLPP1, ASXL2, RANBP9, DYRK1A, ACVR1, BCL2L11, SIRPA, FBXO30, SPRED1, TRIM44, UBE2D3, ATAD2B, MAT2B, ANKIB1, MED8, ATF1, CELF2, HECA, TRAPPC8, CDK17, DENND4C, ARFIP1, USP24, JAK1, BTG3, DOCK7, MLLT10, FBXL17, ORC2, CSNK1G3, CAPZA2, ASPN, FAP, TMEFF1, ATP2B1, RFX5, MAN1A2, DCAF8, RPS6KA5, RB1CC1, PTPRG, USP32, HIVEP2, MITF, IGF1, ZNF521, MTDH, LRTOMT, ZFHX4, ACTR3, NRP2, PALS1, SOX6, IGF2BP2, INO80D, FEM1C, ATP11A, COL5A1, MAPK1, ATXN1L, BICD2, FRMD6, CEP55, SYNJ1, CLASP2, USP25, GTF2H1, REEP5, ZBTB34, SLC35F5, NEK7, KRAS, MET, GRIA3, ELAVL2, PLAGL1, KLHL15, PTCHD1, TET2, WDR43, RNF19A, GREM1, BMPR2, PCNP, GATAD2B, KAT6B, LRP12, TSHZ3, CAPRIN1, UBR5, CREB5, FILIP1L, KIF23, SIRAL1, SEC24A, RAB10, DCUN1D3, LMLN, ERBIN, TNPO1, SVEP1, CBFB, STARD13, NAA30, GPM6B, CEP170, KLF3, CDK19, MYB, RAP2B, LHFPL6, PRKG1, HMBOX1, EYA4, STAG2, TBC1D9, SEPTIN11, FERMT2, SLC38A2, IDE, NRBF2, HECTD1, PELI1, SGK1, NR3C1, JAZF1, LIF, MAML1, IGF1R, TNRC6A, RBBP6, ARHGAP21, KLF6, UBE2W, MEF2A, CPEB4, ZC3H12B, DMRT2, CCND2, BCL11A, ZRANB2, ADO, WDR47, FOXO1, GLUD2, TLE4, FOXJ3, HYCC2, NAA25, GSK3B, WWP1, BRWD1, SUZ12, KLHL6, GIGYF2, G3BP2, FNDC3A, DLC1, NREP, RGL1, NFIB, WDR7, FAM120A, TOMM70, ACVR2B, EVI5, CNKSR2, SERBP1, PLAA, RABEP1, TRIM36, ZDHHC17, CEP57, TSHZ2, FOXC1, ZBTB43, DMD, OTUD4, WNK1, ITGA5, GNAI1, MAPK6, PAFAH1B2, CHUK, GARRE1, RCOR1, PRKAR1A, PPM1G, FGF7, EGR3, SALL1, SLF2, PXDN, KIF13A, TNFAIP3, ZFP36L2, TET3, SPRYD3, LYSMD3, TLK2, MAP3K12, CPNE8, ESR1, PREX1, MAST4, SCYL2, RBMS1, SLAIN1, VEZF1, PDGFRA, CHD9, RBM5, POGLUT2, GPATCH8, BICRAL, YIPF4, BCL11B, CREB1, CDC25A, MTF2, MAF, CD200R1, SH3D19, EEA1, OXR1, RYBP, CSDE1, LRCH2, SLC9A6, POU2F2, RTCA, PPP2R5E, FUBP3, DKK3, NPC1, ARID4B, ZBTB4, SPOPL, PIEZO2, BACH2, TOX, AFF4, CCDC88A, PCDH7, USP48, GIT2, CHD2, ARID4A, CYRIB, SLMAP, FAM13B, RREB1, RBL2, RNF145, DACH1, FAM171A1, CCNT2, USP47, PPP3R1, PLEKHO1, NAA15, NAV3, CAND1, MN1, AR, SCN3A, BPTF, CPEB2, GOLGA1, LMBRD2, KHDRBS3, SEMA6D, MTMR12, ZFX, CASK, PIK3C2A, SGPP1, DOCK4, MAN2A1, ARID5B, SP1, SMAD5, DDX3X, EFNB2, CUL3, DIP2C, PTPRM, EMSY, PKN2, AGO4, CORO1C, LY75, NTM, RBM26, RFX7, RACGAP1, ACSL4, ZBTB10, MIER1, PPP6C, ATP2A2, SETD7, BHLHE41, DYRK2, PJA2, ANKRD13C, FIGN, CEP350, NRIP1, NAA50, MORF4L1, RNF111, SYT1, NF1, BBX, LNPK, DAB2, BRWD3, MAP4K4, EXOC5, KAT6A, NRK, KDM6A, SIRT1, ELF2, PRPF40A, SEC14L5, TPM2, GLUD1, ARHGEF12, ARMH3, REV3L, RIC1, EFHD2, LUZP1, COL1A2, SMIM3, HERC1, MARCHF8, SPOP, MBTPS2, PDIK1L, TCF4, DYNC1LI2, DCP1A, ZFYVE26, BZW1, ETNK1, EIF4G2, SLC35D1, EP300, ANKRD44, ABCA1, LCOR, ZEB1, TWF1, SPTY2D1, DOK5, EBF3, DDX46, LRP6, RUNX1T1, NID2, SYNC, NCOA3, DNAJC16, KPNA4, ACBD5, LIMD1, NR5A2, ACVR2A, ARID2, HOXA10, TNFRSF1B, CALU, SYBU, TANC2, AGO1, PTAFR, ADGRL2, ITM2B, DENND1B, ZCCHC24, MARK1, ZNF800, QSER1, LCORL, NUS1, L3MBTL3, HIPK3, AFF1, ANKRA2, HBP1, SMARCA5, SNX27, CSNK1G1, EIF4B, MECOM, USP34, REST, CILK1, FMR1, TANC1, AKAP12, NOVA1, ID1, RASA1, KMT2C, ANP32E, SOS2, FRYL, FOXA1, RAB8B, SAMTOR, PPM1A, TRIM23, MYO1F, CREBRF, PHF6, KIF2A, THRB, CDCA8, E2F3, MED13L, ATRX, HBS1L, JMY, PURA, SKI, SLC22A5, SRPK2, RCAN2, CLOCK, HIF1A, SAMD8, COL3A1, MINPP1, PHTF2, TSPAN2, WDCP, RBM27, FAM13C, E2F1, CEP85L, SATB2, ZNF654, PLXDC2, MAGI1, PLCB1, SLC71A1, COL1A1, TP53INP1, TBL1XR1, RAB14, ASH1L, ELK3, RUFY2, CERCAM, GAN, UBL3, RAPGEF2, KMT2A, MED13, CCNC, AZIN1, MBNL1, VIM, MOSMO, PPM1B, RPS6KB1, NEFL, ZNF197, KMT5B, ARHGAP20, ANKRD12, RBM47, BNC2, SPTBN1, RORA, ATL2, WDFY3, TGFBR2, VAV3, PIKFYVE, CYB5R4, SAMD4A, SNIP1, SRSF7, FBXO28, RSBN1, VCAN, CHD6, KBTBD8, GAS1, BHLHE22, SKIDA1, RUNX2, TACC1, ZFHX3, ADGRA2
Column: supp_gr.178194.114_Table_S12.xlsx-INOH-Unnamed_3
Caption: Supplemental Material

Genes (1047): NR5A2, FBXW11, MAP3K1, KLF6, NAV3, ANKRA2, TRIM37, CERS6, TLE4, RB1CC1, SNRK, QKI, RELCH, MEX3B, RARB, PDCD10, EGR2, MPPED2, YWHAQ, GOLT1B, VEZF1, SRPK2, NABP1, CREB5, GALNT1, CNOT7, NECAP1, SYNJ1, SCAI, LRIG3, HMBOX1, CAPRIN1, PLXNC1, KAT6B, LAMC1, H2AC7, TET2, NCOA3, G3BP2, H2AC25, FAM91A1, ERO1A, ADAMTS3, KMT2C, ZNF217, LRP6, SON, GALNT15, TUSC2, PLXDC2, SCN2A, ATG5, SEC24A, PPP4R3B, ZNF367, PLCL2, HACE1, ZFP36L1, NRP2, HOXD8, TASOR, PRDM1, GNPDA2, SLC9A6, TAOK1, USP46, RUNX2, SNX13, CAB39, PRDM10, ZEB1, GREM1, CLOCK, IL10, BRWD1, NUP50, CCSER2, RBM12, MSL2, RORA, PLXNA2, AKT3, RAB14, SCAF11, CEP350, ZNF318, CREBBP, LIMA1, CHAF1A, TBC1D9, SPEN, ADAM23, GIT2, ANKIB1, HDIP1, MEF2A, COP1, DYRK1A, H1-3, ZMYND11, TSHZ2, KLHL28, SAMD4A, TSPAN2, ZNF644, ZDHHC17, FAM120A, GLCCI1, AKAP9, IPO5, KLF3, BNC2, FBXL17, RFX7, ARL5B, CCDC6, KATNBL1, HP1BP3, XPR1, SPAST, CRIM1, TAF4, E2F1, INSYN2A, LARP1, PPM1D, NR3C1, ACVR1, TPM2, NEFL, DENND4C, CELF2, VAV3, S1PR1, IRF2, TMEFF1, KRAS, DDN, LIN9, SCN3A, ARMC1, ADAMTS5, ARHGAP32, GPR85, HIF1A, PRR15, SLC4A7, WWP1, ARHGAP28, H4C4, EPC2, ADAMTS6, WDR47, CDK17, RNF145, PRRX1, L3MBTL3, SATB2, YES1, KMT2A, SNAP25, GABPB1, EFCAB14, PCDH18, SP4, COL14A1, AGO4, EP300, IST1, CCNA2, HSPA9, FEM1C, TNFAIP3, AHNAK, ATXN1, AFF1, PRDM16, TWF1, UBE2W, ACVR2B, FAT3, PTPRD, RAB12, IGF1, BMI1, CDK12, MEX3C, TENT2, HOXA9, NUDT11, GOLGA1, PLAG1, BCL11A, SMNDC1, H2AC14, PXDN, TNRC6A, KCTD3, SGCD, RAB11FIP5, GXYLT2, EEA1, GAN, KIF5B, COL1A1, BACH2, DAPK1, NREP, COL1A2, CPD, FNDC3B, ARMC8, ZBTB10, SEPHS1, PWWP2A, AKIRIN2, FAT4, GRIA3, BPTF, RICTOR, EIF4G2, PPTC7, EDA, FNDC4, WASL, NCKAP1, MAN1A2, SEC23A, COL5A2, BOD1L1, PRICKLE2, ZNF326, USP53, H2BC9, E2F5, ZNF780A, FAP, CDH11, ANK2, MAP4K4, RCAN2, RGL1, RNF41, DYRK2, FBXO11, CDK19, EPHA4, SP1, PALLD, TMEM161B, TOX, ZFPM2, FAM13C, EIF4B, SKI, RUFY2, CHSY3, CDYL, ITM2B, ARID5B, SLMAP, NEK7, DDX3X, MYB, WDR26, APPL1, PATL1, MAP3K7, PDE7B, ABCD3, DKK3, STX12, EDNRB, SYNCRIP, BICD2, USP9X, ID4, SNAI2, SYT1, SLC39A6, PTEN, LY75, INO80D, SH3RF3, TRAPPC8, LARP4B, RCOR3, TRIM33, H2BC13, MTF1, DNAAF9, RASA1, TEAD1, MET, MED14, UBE2D3, RBM5, ARID4A, H3C6, LRTOMT, SMC1A, GSK3B, LRCH1, PNRC1, SYNRG, ERBIN, COL6A3, TSHZ3, SYNE1, ZRANB2, STRN3, TNKS2, RNF11, H2AC8, NPAT, PRKG1, NAA15, MAPK4, PRKAR2A, MAP1B, REV3L, RAP1B, KCNK10, CERT1, CREBRF, GPX7, TTC17, PELI1, KLF10, KHDRBS3, SPOPL, EBF1, RABEP1, ANP32E, FRS2, ZC3H12C, FNBP4, APBB3, CERCAM, NEBL, LCOR, LEMD3, FBN1, FOXO1, APBB2, MARCHF6, INTS2, FBXO21, ADGRA2, HIC1, EYA4, ZDHHC20, EXOC5, USP15, HIPK3, KMT2E, ANKRD52, OXSR1, PPARGC1A, H2BC21, FRMD6, INO80, QSER1, KRIT1, SMAD5, AREL1, SMAD1, LSM14A, DDI2, SVEP1, SEC24D, SLC35F5, WEE1, MINDY2, CAPZA2, TNFRSF1B, GNAI1, AGO1, CPSF6, ELK3, PRKAR1A, MAB21L1, ABI3BP, COPS2, RSRC2, UBE2D1, HNRNPM, CLCN3, DCUN1D4, TRIM36, RNF138, CALM2, CHD1, ITGB8, MLLT10, SP3, HOXA5, RAB3GAP2, MTF2, MIER3, DENND1B, RPS6KB1, UBR3, CPEB3, ATF2, B3GNT5, RAB10, WTAP, SELENOT, LRP12, ETNK1, MOSMO, RSBN1, FANCA, SUCLA2, BLOC1S5, CCNJ, H2AC15, FASLG, ATP2A2, MTSS1, GSKIP, COL3A1, RAB5B, GPN1, HYCC2, SAR1B, SLC30A5, WAC, BCL11B, HECTD2, COL15A1, UBE2K, MAP3K12, ZNF292, PPP1R15B, ARFIP1, YTHDF3, ESR1, SATB1, ANKRD17, PDE12, MAP1A, HIPK1, BRWD3, COL11A1, PAFAH1B1, ZEB2, CCDC88A, NID2, ZNF148, HOXA10, TRIM23, GNB1, PPM1B, KMT5B, CNN1, RAP2C, VTI1B, ANKRD13C, BIRC6, H2BC17, SEMA6D, PPP6C, H2AC6, ELOVL4, MINPP1, SINHCAF, TRPC3, WAPL, CPEB4, MID1, KPNA3, WASF1, CEP85L, TCF12, OXR1, ATF1, ARHGAP21, BAZ1A, BTBD7, TMEM47, BACH1, PPP1R12A, KLHL6, SLITRK4, AKIRIN1, ACTR3, ARIH1, PRPF40A, NLK, HEG1, MAP3K2, CNOT6L, GOLGA4, KTN1, ARHGAP20, ZFP91, SOBP, REST, PKIA, PPP3R1, JAK1, NFIA, CD200R1, BICRAL, NOTCH2, LMLN, CEP170, OSBPL11, GLUD2, ANKRD12, FOXJ3, TMEM123, ZFR, ACBD5, SEC14L5, EEIG1, TBPL1, ADGRG6, NOL4, DOCK7, DAZAP2, EBF3, VSNL1, PPP6R3, CTDSPL2, ANKFY1, NCOA1, H1-2, COL5A1, OGA, RAB1A, CASZ1, NBEA, KLHL15, DIP2B, SPTY2D1, GNA13, RUNX1T1, TCF7L1, TGFBR2, RBL2, PPP1R14C, REEP5, WDFY1, LCORL, H2AC17, LRCH2, FERMT2, LNPK, GAB1, XPO1, THBS1, KIF1B, CNOT6, BSN, MED8, GRM5, PAN3, RAP2B, ARFGEF2, FNBP1L, BCL2L11, LUZP1, ARF6, CNOT4, TRIM44, ZNF236, CDCA7, HAPSTR1, TRIM2, AFF2, USP42, SERINC3, TSC22D2, CALD1, PRR5L, H1-4, USP38, HCFC2, IGF2BP1, RGS2, RREB1, ASH1L, SALL1, TRIM3, SLCO5A1, DLX5, OSTM1, PLCH1, RAD23B, EPAS1, PPM1A, ETF1, SRSF2, SYNC, GLUD1, RIC1, KBTBD8, CEP55, SLC38A7, SMARCAD1, SLC71A2, GAREM1, SOX6, H2BC15, DIP2C, TOGARAM1, SEPTIN11, FAM171A1, FOXN3, SEPTIN7, MFAP3L, MSMP, ZIC1, ZSWIM6, GAS1, TACC1, MED13, DYNC1LI2, PDS5A, JAZF1, KLF9, G2E3, PLPP3, YPEL4, MOB3B, ASAP1, UBQLN1, U2SURP, BHLHE41, PIKFYVE, BAZ2A, FMR1, CDC27, SIRT1, NEGR1, ATP2B1, PURB, CPED1, ATXN7, HIVEP2, SULF1, DLC1, LPGAT1, TOR1A, CCN2, HDAC9, CDC25A, SLC38A2, PJA2, ZHX1, CELF1, SMARCA5, BAZ2B, H3C14, TET3, ATXN1L, LARP4, MARK1, WDR44, PLEKHA3, RASSF3, IDE, DAB2, CPEB1, KAT6A, LMBRD2, ABCA1, PHTF2, KIF21A, IGF2BP2, RAP1A, MACIR, TPST1, C5orf24, SOX11, PTPRG, CPNE2, CHEK1, PCDH19, ARL8B, NPAS3, KLF12, MTDH, UBE3C, TM9SF3, CAND1, TBC1D15, C5orf15, HBP1, E2F3, CNR1, AZIN1, TLCD3A, MBNL1, PKNOX1, TAB3, CPNE8, DCP1A, USP32, SLC9A9, FUBP3, NRBF2, CNKSR2, USP25, MBTD1, RTN1, RLIM, FAM135A, MAPRE1, LYSMD3, AEBP2, GTF2I, ARHGEF12, CHIC1, NCOA2, CEP120, ZCCHC14, CAP1, HECTD4, H2AC18, ADAMTS7, NEDD4, CHD6, PTAFR, UHMK1, PHF20L1, FBXO28, TCEAL7, MYO1F, CCND1, PKD2, NAP1L3, H3C10, GIGYF2, GTF2H1, DMXL1, FOXC1, IL6, SAMTOR, EPS15, FGD4, CCND2, WNK3, BBX, SAMD8, GABPA, ITGA5, CCDC71L, PUM2, SLC22A5, MYCN, ELAVL2, CHD2, PDGFRA, ITGB3, DICER1, JCAD, FNDC3A, CCNT2, KDM6A, BEND6, FILIP1L, TANC2, PAPPA, CANX, ZBTB33, ADAM10, SOCS6, USF3, ATAD2B, RECK, SRSF10, ZBTB34, NUP58, UTRN, TMED2, MAF, GARRE1, NEK1, BTAF1, LRRC17, CALM1, CCNC, TBC1D19, TMEM100, DCLK1, ACSL4, H3C4, SOS1, ZC3H12B, COG2, ABHD17B, USP47, MAP2, DBF4, RGMA, ANKRD50, ARID2, GMFB, VPS4B, NAA25, TMEM87A, DCUN1D1, PTBP3, NUP153, SLC39A10, RNF111, RYBP, LIN54, H3C2, GXYLT1, H3C7, PBRM1, ADGRL2, PIK3C2A, HSPA8, SCHIP1, YPEL2, TIMP3, PPP2R5E, NFATC3, IGSF10, API5, TXLNG, NFYB, AR, SPRED1, UBR5, TAF5, PAFAH1B2, CSNK1G3, ZBTB41, RBBP6, LRIG1, HSP90AB1, CUL2, RACGAP1, FIGN, TBL1XR1, DENND4A, RB1, PPARG, FNIP1, ARMH3, SYBU, SUZ12, SREK1, ATAD2, FRYL, NEK9, H3C13, WNK1, HECW1, CDK6, CGGBP1, ID1, CPEB2, DDX46, CNIH1, ZFHX4, PFN2, VGLL3, ABI1, TP53INP1, ARHGAP12, VIM, E2F7, FAM133B, PKN2, DENND6A, CHD9, CORO2B, CALU, ZFX, LYST, CAMSAP2, SGPP1, DCUN1D3, LHFPL6, FHIP2A, MTMR12, RBM27, SEL1L3, CUL3, NRK, RSBN1L, FOXP2, RAPGEF2, CBFB, SOCS5, PSME4, PLPPR4, ZBTB39, ARPP19, BNIP2, TCF4, SRPK1, TIMP2, SLC71A1, ROCK2, EPHA7, EFNB2, SPTLC1, ZNF800, IGF1R, KCNA1, BZW1, ACVR2A, STRN4, AP1G1, GPATCH8, CDC42, CTCF, RCOR1, KPNA4, ANKRD44, PDIK1L, SETD1B, DMD, SNX18, GJA1, MIER1, DPP8, ADO, SS18, MRTFB, MARCHF5, H3C12, SMIM3, ATXN7L1, NF1, GMCL1, CLMP, ARRDC3, MORF4L1, PLCB1, DOCK4, TNPO1, SOX5, CACNA2D2, STAG2, DHX15, STAG1, RAB8B, RGPD4, PCNP, ZCCHC24, H4C8, COL4A1, MARCHF8, NOVA1, ACBD3, MAST4, IRF2BPL, PHF6, CTR9, ICE1, SPOP, MITF, DDX5, CIT, AFF4, PTCHD1, OTUD4, RUNX1, RNF38, NUFIP2, POU2F2, STYX, MAP4K3, MECOM, PIEZO2, EPHA3, UBL3, UBE4A, WWTR1, BMPR2, FAM13B, RUNX3, TGFBR1, IGF2BP3, MAML1, PREX1, KIF2A, ZFHX3, GALNT7, KLF5, PURA, SLC12A2, NDUFS1, ROR1, RASSF8, FLRT2, ZBTB4, LRP1B, ARID4B, PDS5B, ATRX, CREB1, USP6NL, MBNL2, MATR3, SIRPA, EMSY, MAGI1, KLF11, ATL2, DACH1, KIF23, HAS2, MEF2C, ZNF281, STAC, WDFY3, RBMS1, SRSF7, PCDH7, ZNRF3, FOXP1, NRP1, COL12A1, VTA1, RAB11FIP2, NFIB, PTPRM, LITAF, CSRNP2, P4HA2, HNRNPA2B1, HECTD1, TMED10, NAA30, ATP6V0E1, BTBD10, SEMA3A, NUS1, ARHGEF15, ZNF532, CEP112, AKAP11, MAGED2, ZNF521, LATS2, PTPRO
Column: supp_gr.178194.114_Table_S12.xlsx-KEGG-Unnamed_3
Caption: Supplemental Material

Genes (358): BAZ2B, SAMD8, ZFHX4, ZNF654, PTBP3, ATF2, MAST4, FOXP2, ATAD2B, ZNF292, KIF5B, SON, CEP350, OTUD4, SLC71A1, QSER1, NAA30, BTAF1, HMBOX1, AEBP2, LRP12, KATNBL1, ARFIP1, RICTOR, KAT6B, ELK3, PHTF2, C5orf24, RUFY2, TRIM33, ATXN1, RBL2, PJA2, ARID4A, GSK3B, USP46, NRP2, MIER3, PPM1A, WDFY3, PKN2, LYSMD3, EP300, UBL3, SEC24A, LCORL, FNDC3B, HIVEP2, ARRDC3, KDM6A, PDS5A, KRAS, RSBN1, HECTD2, DICER1, FMR1, DCP1A, SNRK, UBE2K, RNF111, MTF1, HAPSTR1, FRYL, ANKRA2, PIK3C2A, ZFP91, KMT2A, SPOPL, CAB39, UBR5, WDR47, CRIM1, RAB10, RASA1, BCL2L11, GARRE1, RIC1, TACC1, REV3L, RCOR3, NBEA, KLF9, FUBP3, SMAD1, ANKRD17, FCHO2, CAMSAP2, TAB3, KLF10, AFF4, MBNL1, HYCC2, JAZF1, LARP4B, ACVR2B, SEMA6D, RREB1, KAT6A, BAZ2A, ATXN7, CAPZA2, AGO4, AGO1, PPP6C, FOXO1, TANC2, ITCH, EFCAB14, CPEB2, GABPB1, DNAJB4, MAP4K4, PUM2, CDK17, NAA15, IGF2BP3, ARID2, TET3, RBBP6, FAM13B, TLE4, E2F3, ID1, RORA, ARMC8, SCN3A, CAND1, ETF1, PURB, MITF, VEZF1, DDX3X, ZBTB34, TCF4, NPAT, BRWD3, ZFX, HBP1, SYNCRIP, BRWD1, FNDC3A, WNK3, LRP6, EBF1, TENT2, PCNP, ITPR1, DOCK4, TOGARAM1, SEPTIN7, SATB1, RUNX1T1, DYNC1LI2, WWP1, MED13, GMFB, TET2, FRMD6, TBL1XR1, KLHL2, RNF38, TBC1D9, ACVR1, EMSY, CELF1, CREBRF, RYBP, ANKRD13C, MAML1, PPP1R12A, ATP2B1, SOS1, BACH2, MATR3, ZBTB10, DACH1, KLF12, FOXN3, LCOR, SIRT1, LARP1, YPEL2, RPS6KB1, FOXP1, ZNF148, PDIK1L, CHD2, CNOT6L, NR3C1, RAPGEF2, AZIN1, BICD2, SP1, ROCK2, FRS2, CREBBP, MAPRE1, ZSWIM6, SEPHS1, STAG2, TRAPPC8, OXR1, HIPK1, WNK1, CSNK1G3, WAPL, SMAD5, EPS15, NAV3, CPEB4, ADGRL2, CERT1, MBTD1, ARHGAP21, ZDHHC17, USP25, ABI1, SOCS6, RCOR1, BCL11A, CCNT2, SP4, SOCS5, MIER1, G3BP2, PPP2R5E, TSHZ3, ZNF800, TSC22D2, CELF2, PHIP, KLHL15, USP15, ZEB1, TGFBR2, MOSMO, SPTY2D1, NCKAP1, PTEN, SUZ12, BMPR2, ARID5B, MED13L, PIKFYVE, SRPK2, MAP3K1, ATXN1L, BPTF, ATL2, KMT2C, CUL3, CNOT6, SYNJ1, ZNF326, TNRC6A, STYX, RBMS1, BOD1L1, ARIH1, BNC2, KPNA3, FOXJ3, EEA1, TEAD1, NPTN, TAOK1, PELI1, PPM1B, SP3, KPNA4, ZNF217, ERBIN, NF1, ZEB2, DCUN1D3, RBM27, CHD9, KLF3, NUFIP2, PPP3R1, TBC1D15, PPARGC1A, CTDSPL2, PDS5B, RUNX2, ANKIB1, BICRAL, ZFHX3, PAFAH1B1, NFIB, ANKRD50, PAN3, MEF2A, UBN2, GJA1, RLIM, DYRK2, ATRX, PHF3, FAT4, CREB1, FERMT2, CDK13, SAMTOR, CPSF6, RBM12, DYRK1A, CHD6, YTHDF3, TNPO1, UBE2D3, FBXW11, SPRED1, PPP4R2, RAB14, ATG5, NOVA1, BBX, PHF20L1, MTDH, SOS2, STRN3, PURA, DCLK1, BTBD7, ZFPM2, MEX3C, MEX3B, RAP2C, ARID4B, SNX13, LRCH1, YES1, RFX7, UBE2W, EPC2, NCOA3, LIN54, UBE2D1, CBFB, ATP2A2, CPEB3, REST, DIP2C, ASH1L, CAPRIN1, RB1CC1, RECK, MRTFB, SATB2, KMT2E, SLMAP, KLF6, QKI, INO80D, ZNF367, MAGI1, ABCA1
Column: supp_gr.178194.114_Table_S12.xlsx-NetPath-Unnamed_3
Caption: Supplemental Material

Genes (336): CAV1, DAB2, MTF1, NUFIP2, LIN54, RNF38, EEA1, VIM, BNC2, PCDH7, EFNB2, NBEA, ZFHX4, CAND1, BAZ2A, CCDC88A, PFN2, CPEB3, NCOA3, RB1CC1, SON, RBMS1, GMFB, MAP4K5, SRSF10, FNDC3B, SPTY2D1, ACVR1, DCUN1D3, ATXN1, ACSL4, STAG2, RBM27, DOCK4, MED1, MAP3K1, CDK17, RAD23B, ELK3, C5orf24, WAPL, NUCKS1, MEF2A, SNAI2, NAV3, FERMT2, ANKRA2, CTDSPL2, GPR156, CHSY3, ANKRD13C, ESR1, PJA2, MAP1B, CPEB2, LARP4B, UBE2W, WIPF1, MTM1, STARD13, PIK3C2A, CEP120, ANKRD12, MITF, SOCS7, MIER1, LOXL4, TOX, INO80, UBE2D3, SNIP1, USP25, BCL11A, ORC5, CDC25A, MAML1, LRCH1, FAT4, CLOCK, RBBP6, TBC1D9, IGF1, MAPRE1, MAP4K3, NAA15, HBP1, TET3, ZEB1, USP38, NRP2, DYRK2, NRBF2, MIER3, TMEFF1, THBS1, KANSL1, ATL2, RBFOX2, GAS1, LCOR, ABI1, FUBP3, ID1, SEMA6D, ZDHHC17, COL3A1, SMARCE1, MAST4, RELCH, ZBTB39, U2SURP, SALL1, SLMAP, MEX3B, CHST3, ROCK2, BHLHE41, TAOK1, RAP1B, URI1, DDX3X, HOXA10, TARDBP, LYSMD3, SOCS5, FOXP1, BACH2, SYNCRIP, RIC1, HIVEP2, TNFSF11, RFX7, CIT, FRS2, HNRNPK, EP300, G3BP2, ACTR3, NUP54, TAF4, LRP12, CAB39, LCORL, CLASP2, TNPO1, HCFC2, ZFP91, MOB3B, ANAPC1, TIMP2, PIK3CA, EPS15, TSHZ3, ZFAND3, OTUD4, SPOPL, FOXP2, ARID4A, DIP2C, PPTC7, NAA30, CREB1, FRMD4A, SUZ12, CREBRF, MEF2C, NEDD4, SMAD5, LRIG1, DLC1, QSER1, FOXJ3, MAGI1, ARHGAP21, UBXN4, EMSY, MBNL1, DYRK1A, EBF1, MYBL1, PPARGC1A, REV3L, PLAGL1, TMEM25, WDR47, CDKN2AIP, PDS5B, KLF12, DENND4C, FOXO1, NRIP1, CEP112, LHFPL6, RUNX2, KMT2C, PURA, ERGIC1, NTM, ELAVL2, RYBP, ELF2, UBR5, CPSF6, CREB5, ZNF148, ANK2, ZFPM2, HOXA1, PRDM1, AEBP2, PTPRD, PLXDC2, ZFX, PDS5A, ZFHX3, E2F3, PTEN, DDN, RSBN1, SLCO5A1, RICTOR, AFF4, SOS1, CNOT6L, CPEB4, PLAU, CHD6, NR5A2, ANKRD44, SOX11, ACVR2A, ADGRL2, KLHL15, MTMR10, EXOC5, SPEN, HMBOX1, SP4, EPC2, ATRX, AGO4, BCL2L11, EBF3, ANKRD50, LMTK2, ERBIN, PAK5, PPM1B, LRCH2, ASH1L, FIBIN, VPS54, ARID4B, TET2, TCF4, PHF3, PPP6C, RASA1, PPP2R5E, KCNJ2, SCN3A, BRWD1, CELF2, ZEB2, ATXN1L, ARID2, SPIN1, CELF1, BTBD7, COL5A2, DMD, MTMR12, CNOT2, RAB8B, PTPRM, SLC71A1, PAN3, EIF4G2, SCAPER, RLIM, SAMTOR, GAN, PRKD1, AGO1, TCF12, PDIK1L, ARID5B, QKI, S1PR1, VPS4B, PPM1A, TJP1, EIF2S2, ATP2B1, ANKRD17, RNF111, NDUFS1, NOVA1, SYT1, SIRT1, HAND2, SP3, BTBD10, FMR1, ZC3H12C, SEC24B, TSHZ2, ATAD2B, TMEM100, LRP1B, VDAC2, SMC1A, BICRAL, BBX, YTHDF3, BLOC1S6, PPP2R2A, CAPRIN1, KDM2B, RUNX1T1, VLDLR, PKNOX1, NR4A3, MOSMO, SATB1, KPNA3, RELN, RAB3GAP2, BAZ2B, COL12A1, PDGFRA, CREBBP, SPIRE1, OSBPL11, GPATCH8, ANKRD11
Column: supp_gr.178194.114_Table_S12.xlsx-PharmGKB-Unnamed_3
Caption: Supplemental Material

Genes (668): SEPTIN7, RCOR1, TCF4, CDC25A, KPNA4, SLMAP, SH3RF3, ARMC8, PTEN, UBQLN1, CILK1, SMARCAD1, RLIM, COL1A2, ACVR2B, ATXN1, FBN1, SOS2, PHTF2, USP53, HBP1, FAM91A1, NUP153, ZFX, PDIK1L, UBE2K, RREB1, COPS2, PLPPR4, JAK1, SAMTOR, CELF2, ZCCHC14, ELOVL4, DOCK4, SREK1, RGL1, GLIS3, ARID5B, ATG5, MITF, ZBTB34, GLCCI1, SNX13, SLF2, CREB1, UBE2W, PTBP3, MLLT10, PXDN, PTPN4, CDK19, BRWD1, OTUD4, FAM168B, BBX, USP34, TNKS2, BACH2, CDK6, COL11A1, KPNA3, PPM1D, BIRC6, BNC2, ACVR1, ATRX, TRIM2, BTBD10, EFCAB14, CAB39, WNK3, ATL2, ATRN, RICTOR, SP4, USP42, COL5A2, ANKIB1, MBTD1, ZNF236, GIT2, SEC23A, GPATCH8, PLEKHA3, PPTC7, PURA, NUFIP2, TWF1, ATXN1L, SLC12A2, CPNE8, PUM2, SOCS5, TRIM37, ZCCHC24, LHFPL6, FOXP2, NEK9, RFX7, CEP57, CHIC1, NF1, PPP2R5E, MAF, GABPB1, NR4A3, FOXN3, ZNF148, TARDBP, ANK2, ETF1, HIPK3, BICRAL, SPTY2D1, BICD2, SLC71A1, COL14A1, CAND1, CHD9, NOL4, SMAD5, CUL3, INTS2, ARL8B, NAA30, STAG1, BRWD3, KDM6A, SATB2, MTF2, CERT1, PPP4R2, OXR1, RACGAP1, KLF3, GSK3B, DNAAF9, ZDHHC17, API5, PHF6, U2SURP, MAST4, ADNP, SP2, HDAC9, NRK, LCOR, FOXP1, LCORL, LRP6, SCN2A, KMT2E, AFF4, SLC44A1, RHOT1, ABI1, RNF111, MIER1, PJA2, TENT2, PAFAH1B1, TSC22D2, ASH1L, TM9SF3, CEP170, NID2, SIRT1, HIVEP2, TP53INP1, C5orf24, NUP54, TOGARAM1, UBR5, MED13L, ANKRD44, ID1, RAD23B, GMFB, ZBTB18, ASAP1, XPO1, SMIM3, FRYL, NPAT, HOXA9, SETD5, SPRED1, PTPRG, SP3, PRKAR1A, KIF5B, SEC24B, HS2ST1, FAT3, ARHGAP21, ZFHX3, EEA1, FOXO1, ZEB1, KLF6, NOVA1, NR3C1, NCKAP1, RBFOX2, DCUN1D1, MARCHF6, INO80D, ATXN7, ROCK2, FAM135A, LATS2, FERMT2, AKT3, FIGN, IGF1, RBBP6, DACH1, CAPZA2, HIPK1, FOXC1, RBM27, SETD7, FRS2, RABEP1, CDH11, NEDD4, PELI1, WWP1, SPOPL, TMEM161B, TBL1XR1, HECA, CCDC88A, MACIR, PLEKHO1, IGF2BP1, HAPSTR1, NAV3, GATAD2B, AHNAK, PKN2, PRDM10, RTN1, UBN2, COL1A1, WEE1, PHF20L1, WDR26, ALCAM, CCND2, SOS1, TET3, BEND6, ZBTB10, CDK17, GPM6B, LRRC17, BCL11A, EFHD2, FNBP1L, SCN3A, STAG2, ZNF518A, MOSMO, MFAP3L, PDS5B, SATB1, RORA, TOX, GAN, STRN3, S1PR1, ADAMTS3, SAMD8, NFIB, ARIH1, AGO4, RECK, BCL2L11, ZBTB41, DMD, LRCH1, MSL2, ARHGAP28, YTHDF3, FNDC4, JAZF1, COL3A1, PIK3C2A, RAP2C, TGFBR1, SLC9A6, POU2F2, GPR85, USP25, EPS15, RAPGEF2, CSNK1G3, TRAPPC8, KRAS, TBC1D9, ATL3, TBC1D15, CPEB4, CDC42, SEC24A, RBMS1, NBEA, SAMD4A, TSHZ3, WDFY3, CELF1, KLF12, ITGB1, IGF2BP3, HOXA3, SNRK, CDYL, PEAK1, TRIM33, USP46, EPC2, ARHGEF18, FAM133B, DCUN1D3, PRICKLE1, RASA1, FNDC3A, MRTFB, NEK7, SEMA6D, SYNCRIP, NRP2, KMT2C, ZFYVE26, BTBD7, MGA, CNOT2, DLC1, MEF2C, ACVR2A, DCUN1D4, MEF2A, PCDH7, NR5A2, MRAS, WIPF1, CAPRIN1, TNRC6A, ARID4B, FUBP1, PCNP, PRRX1, TMEFF1, PPP6C, TANC2, CNIH1, PTPN12, CLIP1, PLCB1, MIER3, SON, PHACTR2, DDX3X, CD200R1, THBS1, SOX6, KAT6B, TJP1, ZFP91, MEX3C, MORF4L1, LIN54, GALNT15, RNF38, RASSF2, GPX7, DOCK7, HECTD1, BAZ2A, SPAST, NPTN, ITGB3, SYPL1, SERTAD2, TNFRSF1B, MBNL1, WASL, MAGI1, DLL1, FBXW11, MAML1, RUNX1T1, FOXA1, ADAMTS6, KLHL2, SETD1B, SULF1, BTAF1, ZNF503, FRMD4A, SNX4, KAT2B, RSBN1, ARRDC3, MOB4, VPS26A, MAP3K1, SALL1, PURB, E2F3, ANLN, TAOK1, KLF9, ZNF800, ARID4A, TSC1, KLHL15, FNIP1, GRM5, ADGRL2, RNF145, UBL3, PDS5A, SRSF10, EBF1, DPY19L3, WNK1, ARFIP1, CHSY3, XYLT1, ZNF654, FRMD6, ACSL4, PCDH19, EMSY, ZEB2, EPAS1, ATP2C1, TCF7L1, SOCS6, PPP1R12A, NFAT5, ANKRA2, GRIA3, RELCH, MECOM, FNDC3B, CNKSR2, ZNF367, CNOT6L, LYSMD3, ANKRD13C, LARP1, CHD2, CCNT2, BCL11B, MED13, NLGN1, CAMSAP2, SYNJ1, MTDH, FAM13B, EP300, PRICKLE2, HBS1L, GOLGA1, RAB8B, PTPN2, LARP4B, REV3L, LARP4, SPTBN1, KAT6A, CREB5, WDR43, WAPL, DICER1, DIP2C, MAP4K5, CREBRF, STAC, TEAD1, P4HA2, DAZAP2, HMBOX1, RBM12, CTDSPL2, ZC3H12C, RAB11FIP2, RNF138, PAN3, DYNC1LI2, MIB1, VEZF1, CERCAM, HECTD2, RANBP9, USP6NL, EXOC5, NLK, WAC, DKK3, FUBP3, NEGR1, VSNL1, MEX3B, HOXA7, ADRB2, SRSF2, CLASP2, SNTB2, CPED1, CTCF, CDK12, RYBP, AGO1, PRDM1, DCP1A, COL15A1, EPHA4, RUNX2, SP1, MAP4K4, TACC1, BAZ2B, QSER1, DPP8, MPPED2, TNPO1, KMT5B, CGGBP1, RAP1B, CHD6, ZNF292, FAT4, CYB5R4, CCNJ, RB1CC1, FAM171A1, PPM1B, WWTR1, NIPBL, E2F7, ZRANB2, HAS2, BOD1L1, AZIN1, RNF11, FMNL2, PPARGC1A, ARID2, TET2, DR1, RAB10, SOX11, ANKRD50, AEBP2, REST, PIAS1, ARHGAP5, WTAP, PDGFRA, TLE4, CBFB, ELAVL2, BAG5, NCOA3, SLC38A2, DMTF1, RUFY2, AP1G1, INO80, KLF10, ABCA1, DENND4C, SRPK2, TNRC6B, PBRM1, BMPR2, RPS6KB1, PPP1R14C, SEPHS1, RRAGD, SKIDA1, CPSF6, ELK3, FAM120A, SNAI2, ITCH, FOXJ3, WDR47, RGMA, E2F5, CPEB3, RB1, TSHZ2, PTPRD, DNAJB4, EFNB2, ZFPM2, DLX5, COL4A1, NRBF2, UBE2D3, LSM14A, PPP2R2A, TGFBR2, FILIP1L, TAB3, GMCL1, PPM1A, ATP2B1, QKI, TENT4B, YWHAQ, HOXA10, BHLHE41, TAF5, NUDT11, MTF1, LRIG3, DYRK2, LRIG1, NPC1, NAA15, VCL, KLHL28, UBR3, DYRK1A, SUZ12, SBNO1, MYB, PALLD, NRIP1, TIMP2, CEP350, FEM1C, ERBIN, MTMR12, RARB, ZNF217, HYCC2, CNOT6, ZC3H12B, MAPRE1, ARHGAP20, LRP12, PIKFYVE, FMR1, MARCHF8, EBF3, GLCE, ZFHX4, CSNK1G1, ATP2A2, ADAM12, EPHA3, DCLK1, G3BP2, MATR3, SRSF11, PPP3R1, UBE2D1, ATAD2B, WDR44, CPEB2
Column: supp_gr.178194.114_Table_S12.xlsx-PID-Unnamed_3
Caption: Supplemental Material

Paper: PMC4315299 (part 3 of 9)
